Source: Rummagene, which extracts columns of genes from supplementary tables. Genes are given as human symbols even where the study used another organism, and not in the table's order.

Genes (9): BDNF, EGFR, IL1B, IL2, IL3, IL6, IL7, TGFB1, TNF
Column: 12859_2021_Article_4230.nxml--Pathway
Caption: To demonstrate the effectiveness of StrongestPath, we used 1**2**  Details of identified strongest path(s) and sub-optimal strongest path(s) by the application using the STRING background network in four separate runs#pathway genes/#found genesBDNFEGFRHedgehogIL-1IL-2IL-3IL-6IL-7TCRTGFBTNF-alphaWNT

Paper: PMC8244221
